Source: Rummagene, which extracts columns of genes from supplementary tables. Genes are given as human symbols even where the study used another organism, and not in the table's order.

Genes (656): JAM2, GPX3, SPON1, SLC37A1, ENTPD7, SLC16A6, ANGPTL4, HK2, MARCO, DPYD, ARHGEF3, DNASE2B, SUCO, RPP40, SFXN2, MFGE8, ZBTB16, ADAMTS9, S100A11, CORO1A, ASAP2, RBM3, TENT5C, PAPSS2, ADAM15, IGSF11, MVP, YPEL3, KRT4, TESMIN, FMN1, CD24, SLC25A19, BDNF, KDM6A, DCLK3, CABYR, PLEKHA6, SIRT7, FN3K, SOCS3, PLD6, NEB, F13A1, THBD, SAA2, SDF2L1, SERPINA12, PDZRN3, CHSY3, KCNK5, NARF, APOLD1, SEC61A1, PRELID2, ZBTB48, BAHCC1, SLPI, TMEM131L, FABP4, SUCNR1, HAL, TM4SF20, OSGIN1, SMIM13, ADAMTS4, WNK4, TFG, ACSM1, UCP2, PARN, USO1, SYT12, SLC15A5, NR2C1, PDIA4, IGDCC4, TTC39C, COQ10A, DBP, GALE, MAP4K4, AFM, ANXA5, LY6D, SRPRB, THNSL2, EIF6, CIDEC, PRRG4, MAD2L2, LRRC8B, S1PR5, GRHPR, TTBK1, SPECC1, CASP9, SLC16A10, PSAT1, IFRD1, CASZ1, CYP2E1, NIT2, FGGY, NOMO1, FAH, CEBPD, MMADHC, INMT, FGG, PAOX, RIDA, UGT2A3, DMGDH, NOS1AP, B4GALNT3, CD63, CLCN2, IL22RA1, PIK3C2B, SLC8B1, AADAC, FKBP1A, FGA, ZFAND4, KDELR2, ALDH6A1, BHLHA15, KLHL24, CLINT1, CALD1, GATA3, LOXL2, ADH7, IGSF5, CCL2, ADAM11, SEPTIN11, PLA2G12A, JPT2, MSRB3, TLE5, IFITM2, NRN1, GHR, FLCN, PKLR, ATP2A2, SYBU, DBT, HEYL, ACOT11, GRWD1, MBL2, ALDH7A1, MXD3, PGM3, PLIN2, CYP2U1, BCKDHA, LRIT1, IYD, F10, HCRTR2, SSR1, ARF4, OSTC, BTBD19, PM20D1, HSP90B1, FYRD1, CES4A, IGFBP1, SELENOS, MYBL1, STT3B, GJA4, LOXL4, AFMID, CHRNA4, SLC46A3, HIF1A, RNF152, DESI2, CDH4, GAS2L1, SSR2, MLXIPL, UGT3A2, GLIPR2, SLC38A3, CXCL3, CCDC134, AKR1D1, NQO2, TOR3A, CTPS1, TMED5, LRP5, FGF21, HMOX1, ACOT8, N4BP2L1, ECI2, COL13A1, SYTL1, FGL1, SDSL, CEBPA, SLC25A25, AMER1, GINS2, TPM1, USP2, CYB5R3, MFSD2A, ADAMTS15, CCT3, BTG3, GLT1D1, COL1A2, QSOX1, CALM1, UPP2, FICD, PKMYT1, ABCB11, PRXL2A, ANGPTL8, BDH2, PRODH2, SLC16A1, SMCO4, SLC34A2, HPX, IRS2, CFHR1, CP, BNIP3, SLC10A1, BRCA2, LRG1, ARRDC3, NPNT, TRPV2, CBX7, ABHD14B, MPST, TUBA1C, IRF2, MPV17L, JCHAIN, TBCB, TES, SOX9, CECR2, ACSS2, OSMR, CLDN2, COQ8B, NDFIP2, RASSF4, PCSK5, PITX3, HOMER2, JDP2, CSF2RB, FSTL1, ANAPC4, NDFIP1, BMAL1, NIPAL1, HR, MCM10, ASPA, ARHGAP4, SEMA6B, EMP1, BCL2L14, TPD52, AMDHD1, ABAT, PDE4D, MAL2, BMPER, TMED3, TIFA, TRIB2, ITSN1, SPON2, SLC38A10, RHBDD2, TIMP1, GJC3, CCDC149, SGK1, NRP1, SERPINA9, CYP1A1, NCEH1, ALDOC, GRTP1, ADCY1, ANGPTL3, FKBP11, LRIT2, FLOT2, PLAT, GPT, GPRIN3, PAICS, KLK1, CCDC120, SREBF1, SNX12, PLPP1, TLE2, GCDH, DDX1, SEMA4G, GPNMB, ACVR2B, SMPD3, SRXN1, PRODH, STX1B, C4A, MRPL17, KIFC2, UNG, RAB34, THBS1, CRELD2, CXCL1, SNED1, SURF4, MLKL, CPEB4, SLC22A7, NGEF, TCEAL9, UROC1, ETNPPL, KCNK10, PROC, CD9, CLTB, PIPOX, HACD3, CYP26A1, ARF6, GLS2, CYB561, MN1, NFIL3, HAAO, SULT1B1, BMP8B, GRK5, GRN, CLDN14, ATF3, TUBB6, WHAMM, KLF13, NUCB2, SNX7, FXYD5, BCAM, EVA1A, CAD, ITGA2, IL1R1, SCCPDH, CNBD2, COL4A1, TBL2, MMD2, SLC2A5, NAB2, SRM, KCP, ANK3, DNAJB9, ITGAM, ITIH4, MTSS1, WARS1, KIF26B, SERPINB8, CEMIP2, CCR1, GUCY2C, JUN, ELOVL3, RPS27A, RDM1, BPGM, MMUT, NALF2, PSMD8, FECH, CDC42EP5, NTRK1, MAFB, DHTKD1, PDIA3, PTH1R, GNPDA1, PECR, E2F7, COL12A1, LRRC59, DERL3, SERPIND1, RBPMS2, ACADL, TRA2B, DUSP1, MAPRE1, SYT1, SRSF3, SNTG2, LPIN3, HSF4, RINT1, GCH1, TFRC, TRHDE, DBN1, CXCL14, CTSF, NDRG2, RBP4, ARHGEF37, KRT18, CHPF, RASSF5, CTTN, GOLT1B, ATP1B1, LACTB, RNF144A, MME, PPP1R1B, SLC25A48, FBXO40, KIF5A, ALDH1L1, TMEM278, KANSL1L, HIBADH, RPN1, EDEM2, GJA1, MDH1, FBLIM1, HSPA5, CNMD, PIGA, TFEB, ST3GAL5, TCP11L2, ZFAND2A, NSMCE1, LAMC1, PLA2G15, FOSL2, KLF6, ZBTB21, CXCR4, RCAN2, ALAS2, DYNLL2, SLC28A1, CDA, PDK2, DNAJB11, NOTUM, TP63, SLC47A1, SELENBP1, TP53, SPATA2L, SKIL, GFPT2, SEMA3F, SRGN, MPZL1, SLC13A2, ABHD2, CLEC2D, CEBPB, SEC11A, WSB2, SORBS3, PROS1, GNA14, TSPYL2, STX18, GSTCD, LNX2, INSIG1, KLKB1, PLIN4, NPAS2, CLIC3, GOSR2, ACY1, ACACA, P3H1, PALMD, IBTK, MANF, CNTNAP1, TMED9, SIRAL2, C8B, ABCG8, FRZB, MGMT, MCAM, RAD18, NRG1, TRIM24, RGN, SACK1A, ACOT2, ATG16L2, MAMSTR, COL1A1, KLC4, MEF2D, TMPRSS2, PLK5, HPD, PEX19, PRSS8, DNAJB1, PRUNE1, GABBR2, GK, TNFRSF12A, RASD1, NOP58, FXYD1, ALPL, AIFM3, MPP7, ARSG, GSTP1, INHBB, TAGLN2, NAT8, CYP46A1, TMEM120A, CRYL1, QDPR, LEPR, SLC35F5, BMP7, FN1, PLEKHH3, MAP2K6, SYNPO, IRF5, TIAM2, KLF4, SIK1, TTC36, IVD, TCEA3, OCIAD2, LGMN, MCM6, CBLB, TMEM205, CTPS2, LIMK1, CLTC, VEGFB, FASTKD1, MTHFD1L, IMPDH1, BBC3, CKS1B, ADAMTS1, FGFR3, TUBB, RAF1, SPRYD3, BCO1, CRYBB3, HAO1, TSPYL4, FBLN2, ACMSD, CALU, FOXN3, CLPTM1L, CD93, PER3, DMAC2, SLC22A4, ADAMTS10, MYC, FERMT1, BPHL, SAA1, ZDHHC21, ANKRD9, TSR2, LMTK1, MID1IP1, SYT3, PLEKHA1, ENC1, APOA4, MAPK13, HES6, IZUMO4, CYP39A1, LIFR, AGMO, TEF, DERA, CYP27A1, ARID5A, FZD7, TACC2, LDHA, CHMP2B, SPSB4, PTMS, TUBB2A, PPP2R2D, ODC1, SH2D4A, ASPG, ETS2, SPC24, PAXX, APCS, LEPROTL1, DGAT2, HNRNPA1, IL33, TNFAIP3, MORF4L2, HP, PYGL, COPG1, MMP7, DDAH1, MAPK15, AADAT
Column: pone.0337892.s003.xlsx-Supplementary_Table1-S3_Table_Differential_expressed_genes_between_tumor_and_healthy_groups

Genes (231): GRHL2, RIGI, MYOM1, FGF21, CYB561, EGFR, MPEG1, AMIGO2, PSTPIP2, DGKH, TEKT5, CGREF1, SLC25A47, CIDEA, LGALS1, FOSB, DMPK, PYROXD2, COL13A1, BST2, UBA7, RNF225, ABCC12, IL1R2, PPP1R3B, ITPK1, SP100, SLC6A6, HIF1A, APOA4, AQP8, SERPINE1, COL25A1, ISG15, IFIH1, BMPER, SOCS3, CIB3, ORM1, ANGPTL4, PAXX, PLIN2, MBL2, TRAFD1, PLA2G12A, DUSP1, RSAD2, ZBP1, COL6A6, CMPK2, CYP1B1, UBD, USP18, CEBPB, NMI, ZNFX1, CLIC3, CXCL5, TMEM14A, FAM13A, MX2, LRTM1, CDH1, ISG20, NNMT, IL1R1, SAA1, ABCA2, IL1RN, ADAR, CXCL1, SH2D4A, INHBA, CCNE1, HSD17B13, STAT1, LCN2, BMP8B, MOCOS, IGDCC4, DCLK3, RNF24, SAMD9L, GSTM1, ALB, PDGFRA, ARID5A, FBF1, HAMP, NUP107, DENND2D, DOCK6, MOV10, MME, TSKU, RAD18, UPP2, PARP11, ID2, TLR2, DNAH1, CRYBB3, GSTA2, GCK, ALDH1A3, GBP7, SHANK2, SAMHD1, GPX3, FGG, EREG, TNFAIP6, RNF213, NQO1, TCEA3, PARP12, IFI44, GASK1A, HDC, LPIN1, ITGB1, FASN, SLC34A2, UGT1A9, GCA, SERPINA12, TTC39A, GBP6, SACK1A, INHBE, TMEM120A, ARL8B, DDX60, UAP1L1, RTP4, THBS1, SP140, GSTA4, ID1, IRF9, EGR1, TOX2, CAND2, TBCEL, SYT12, IFIT3, PSMB9, LGALS3BP, GABBR2, XDH, GBP3, DDIT4L, PARP10, INMT, SMIM24, LPL, PDZRN3, GSTM4, GAS2, CHST11, OAS3, TSC22D3, SLC50A1, JUNB, TMEM106A, OTC, BTG3, PSMB10, ADAM8, ITIH3, LDHA, SERPINB9, TNFSF10, OLIG1, BBC3, BICDL2, RALGAPA2, ACTA2, ADCY1, DST, KRT4, IFIT2, ARHGEF16, TM4SF20, CBR3, CDA, CDK2, APOA5, NRG4, MLKL, TIPE3, ACSS3, GDE1, SGMS1, SULT1C2, SUCNR1, THRSP, LY6E, MFSD2A, LRG1, FGA, LEPR, HAPLN1, TMPRSS4, SPATS2L, ADAMTS7, MIS18A, GSAP, PTGDS, GBE1, SCN5A, GRIA3, TAP1, GSTM3, CXCL9, GPAT3, MX1, SLC22A5, EFNA1, CXCL10, EIF4E3, EIF2AK2, CLDN15, FNDC3B, CRYL1, OAS2, TRIM5, ADAM11, HERC6, STEAP3, OASL
Column: pone.0337892.s004.xlsx-Supplementary_Table2-S4_Table_Differential_expressed_genes_between_si-CEBPB_and_si-NC_HCT116_cells

Paper: PMC12714181
